Paper: PMC4636775
Source: Rummagene, which extracts columns of genes from supplementary tables. Genes are given as human symbols even where the study used another organism, and not in the table's order.

Column: 12864_2015_2175_MOESM4_ESM.xlsx-HVC_3D-symbol
Genes (24): SLC25A1 IMMT CYP27A1 TRAF7 PLIN2 MRPL45 IPO13 RPA1 ADGRL3 OSR1 RNF34 TUBGCP4 KCNK15 SLC2A2 ISOC1 GAB3 ADRM1 EIF2S2 GALNT18 POMC ADIPOR1 ELN VANGL1 CCT7

Column: 12864_2015_2175_MOESM4_ESM.xlsx-HVC_7D-symbol
Genes (22): AUH ARMC7 ACHE CRHR1 SLC12A3 RARRES1 CALR PLCXD1 C4BPA PPM1J TRAF7 WNT10A FOS TBCC BPNT1 FLRT3 DNAH10 TMPRSS9 NCAPG DMAP1 GDAP2 SLC35B4

Column: 12864_2015_2175_MOESM4_ESM.xlsx-HVC_21D-symbol
Genes (5): SLC2A2 CYP27A1 SLC25A1 LARP1 ADGRL3

Column: 12864_2015_2175_MOESM4_ESM.xlsx-HVC_LDW-symbol
Genes (10): MATN3 PRKRIP1 ANXA10 KCNQ1 SLC2A2 ADGRL3 DIP2A FOXN2 SF3B4 LRRCC1

Column: 12864_2015_2175_MOESM4_ESM.xlsx-X_LDW-symbol
Genes (11): PCMTD1 SOSTDC1 MAB21L1 ADCYAP1 MRPL17 COL3A1 PPP2R2D RBP5 PELI1 MRGBP HECTD2
